Paper: PMC10987903
Gene lists read by software from the paper's tables and supplementary files (Rummagene). Names were converted to human gene symbols, whatever the organism studied; row order is not kept.

Column: mmc1.docx-1-Gene_name
Genes (14): BCL2 GCLM HMOX1 SLC40A1 FTL FTH1 PTGS2 GPX4 GCLC CASP3 TFRC GAPDH SLC7A11 NQO1
